Paper: PMC7131892 (part 186 of 222)
Gene lists read by software from the paper's tables and supplementary files (Rummagene). Names were converted to human gene symbols, whatever the organism studied; row order is not kept.

Column: NIHMS1554664-supplement-Sup_DataSet_6.xlsx-Go_Neuron_BD-Unnamed_40
Genes (119): ABCC1, ADA2, ADAM20, ADGRD1, ANGPT1, ARG1, ARHGEF7, ARL3, ARRB1, ASIC3, ATAD5, BAHD1, BBS4, BMAL1, BNIP3L, BRCA2, BTBD9, CBR4, CCDC80, CCL11, CCL24, CHRNA3, DCLK3, DHX9, DNASE2B, DZIP1, EDN1, ENPP1, EPHB1, FBXW7, FKBP1A, FRMD6, FZD9, GORASP2, GOT1, GPLD1, GSTM2, HCRTR1, HDGFL3, HRAS, HRH1, HSF1, ICOSLG, IFT27, IGFBP2, INSIG2, IRS1, ITGB1BP1, KIF5A, KMT2D, KRT85, LDB1, LPCAT3, MACF1, MET, MSX2, MTX1, NDC1, NF2, NFE2L2, NKAIN1, NKX2-1, NPM2, NPPA, NPTN, NR4A3, ORMDL2, OTX2, P2RX7, PCLO, PDGFRB, PIK3C3, PIRT, PKIB, PKN2, POU1F1, PRNP, PRRX1, PTPRS, PXN, QARS1, RAD23A, RAG1, RALB, RANGAP1, RASSF8, RC3H1, RER1, RFC3, RHOQ, RIMS1, ROBO1, ROBO2, ROCK1, RTF1, SAG, SDF4, SLC6A4, SNCA, SQSTM1, SREBF1, SUGP1, SYNDIG1, SYT14, SYT9, TBC1D13, TBL2, TERF1, TGIF2, TMOD3, TNPO2, TNRC6A, TOB1, TRARG1, TRIAP1, TRIM21, UBE2B, VAMP4, WDR19

Column: NIHMS1554664-supplement-Sup_DataSet_6.xlsx-Go_Neuron_BD-Unnamed_41
Genes (116): ABL2, ACD, ADA2, ADAMTS8, ADD3, AGO2, AKT3, ALDH5A1, APP, BANP, BDNF, BMPR2, BRAF, BUD31, C3, CA9, CAPZA2, CASP6, CAV1, CCL19, CCT7, CD28, CDK7, CDK9, CEP162, CKB, CLDN1, CLN3, COMT, CPLX2, CSNK1A1, CTNNB1, DHODH, DNM2, DRAM2, EIF5, ERBB3, EREG, FGF20, FOXO3, FTCD, GAP43, GCN1, GHRHR, GNG5, H3-3A, IDE, IFT20, IGFBP5, IL11, INHBA, IRS2, KCNA2, KCTD7, KRT7, LDB1, LMNA, LRPPRC, MAP3K11, MAP3K8, MAPT, MARK2, MAST4, MEIOB, NDEL1, NFYC, NPTN, NUS1, OBSL1, OPRM1, OTUB1, P2RX7, P3H4, PAM, PER1, PGM2, PITPNM2, PLEKHM2, PLN, PNPT1, POLR3F, PPIP5K2, PPP1R1B, PRKCD, PROX1, PSEN1, PSMC2, PTK2B, RNF38, SDC4, SELENOK, SETDB1, SHARPIN, SLC17A7, SLC4A11, SMAD4, SMARCA4, SORBS3, STX4, SYNJ2, SYT2, TBC1D12, TCP1, TGFBR1, TLR9, TNN, TOMM20, TP73, TRA2B, TRIM9, TTLL8, VAMP8, WNT11, WNT9B, YBX3, ZAP70

Column: NIHMS1554664-supplement-Sup_DataSet_6.xlsx-Go_Neuron_BD-Unnamed_42
Genes (114): ABCC4, ACAP1, ACOT7, ADAMTS7, AQP9, ARHGAP5, BGLAP, BNIP3, BRCA2, BRD4, C5AR1, CACNA1S, CALB1, CALM3, CCL13, CCL7, CCNH, CDK5, CEP350, CFAP418, CHRNA3, CUL2, DAG1, DDIT3, DNAI1, DNM1L, DNTT, DZIP3, EHMT1, ENG, ERP29, ESR1, FADD, FARP1, FGF20, GLI1, GLP1R, GOSR2, GRIK5, HES3, HNRNPR, HTR1A, IDI1, IL1R2, INA, INPP5E, INS, ITGB1BP1, KATNB1, KCNB1, KDM3B, KRT71, LSM6, LUC7L3, MACF1, MC3R, MEIS1, MIMS2, MSGN1, NAA30, NDEL1, NEUROD1, NOD1, OSM, PAIP2B, PANK2, PDCL3, PEX1, PIF1, PPP1R1A, PPP1R9A, PRDM16, PREX1, PRKN, PSEN1, PTPN22, RAB29, RAB3GAP1, RASGRP1, RELN, RIPK2, RNF185, SDC4, SEC22A, SIRT1, SLC1A3, SLC22A5, SLC2A10, SLC8A3, SMG1, SMTNL1, SPAG4, SPP1, STAR, STK16, SYT8, TADA2B, TBC1D22B, TBR1, TCF21, TDG, TESC, TGFA, TGFBR2, TGFBR3, THOC7, TLR3, TMEM230, TNFRSF4, TP53, UGP2, VANGL2, VNN1, WT1

Column: NIHMS1554664-supplement-Sup_DataSet_6.xlsx-Go_Neuron_BD-Unnamed_43
Genes (110): ACTR1A, ADGRG6, AIDA, AKT1, ANK3, APOA1, ASAP3, ATG14, AVPR1B, BASP1, BLZF1, BMP4, BRMS1, CCL2, CDK5R1, CHTF8, CLCA2, CLSPN, CNOT1, CPSF4, CUL4A, CXCL2, DMTN, DNM2, DOC2A, DRC4, EFR3B, EFTUD2, ENPP1, ENSA, ERCC5, EREG, EZR, FLRT1, FREM1, GATA3, GJB2, GOSR1, GPR15LG, GRAP, GRIK5, GSTO1, HAVCR2, HORMAD1, IL1R1, IL40, INPP5A, INSR, KCNA1, KCNK2, KDR, KLF9, LIN7B, LLGL2, LYAR, MAP2K1, MAPK6, MED25, MEF2C, MKKS, MTX3, NAPB, NCAPD3, NCOA5, NOLC1, NQO2, NRP1, P2RX7, PARK7, PARN, PARP1, PASK, PATL1, PCSK6, PDGFB, PIN1, PLCG1, PLCH2, PML, POLR2D, PPARGC1A, PRKCI, PRM2, PROX2, PTN, PTTG1IP, RIGI, ROBO2, RPH3A, RPL11, S100A1, S100B, SETD2, SGMS1, SH3GLB1, SHANK2, SLC19A1, SLC25A20, SMC3, SPA17, SRP54, STOX1, TCP10L, TMEM14B, VAMP2, VNN2, VPS4A, WDR82, YBX1, ZMYND8

Column: NIHMS1554664-supplement-Sup_DataSet_6.xlsx-Go_Neuron_BD-Unnamed_44
Genes (106): ACADL, ADD3, ADNP, AGO3, AJUBA, AKR1C2, ANPEP, ARHGAP28, ARK2C, ASIC2, ASXL1, ATP1A4, BAIAP2L2, BBS4, BCL11A, BLVRB, BMP7, C1QBP, CACNA1S, CALM2, CAPN10, CBL, CCDC8, CCL27, CCL8, CDC6, CEACAM5, CEP55, DDX20, DIS3L2, DNMT1, ENPEP, EXOSC6, FCER1G, FES, FGF8, FRG1, FURIN, GAD1, GRM6, HACD3, HADHA, HSPD1, INPP5K, IP6K2, JUN, KIF2B, KMT5A, KPNB1, LCAT, LDLR, LPAR1, LRRC8E, MACF1, MAGOH, MAPK1, MAPK7, MEF2C, MIEF2, MSH2, MTHFR, NGEF, NPM2, NR2E1, NRP2, OR56A1, ORC5, PCID2, PIP4K2A, PLCB3, POLR2G, POTEE, PPP1CA, PTGFR, PURB, RAB34, RAB3GAP2, RHO, RICTOR, RNF19B, SCLT1, SEMA5B, SERPIND1, SLA, SLC23A2, SMAD3, SPRED1, SQSTM1, STAT5A, STK11, TERT, TESK2, TGFB1, THRA, TLR2, TMED5, TP53, TRPM3, TUBA3E, TUBB1, TYMS, UNC13A, WNT1, WRAP53, XPA, YKT6

Column: NIHMS1554664-supplement-Sup_DataSet_6.xlsx-Go_Neuron_BD-Unnamed_45
Genes (104): ACOX3, ANG, ANGPTL4, ANKRD1, APOE, ARHGEF10L, ARRDC3, ASPM, ATP6V1E1, ATP6V1G1, AVP, BCL2, BMPR1A, BOD1, CBS, CCL1, CCN2, CDH15, CEP170, CHRNA4, CKLF, COPS4, CSF3, CSNK2A2, CTNNB1, DAB2, DBN1, DEPDC5, DHX15, DHX58, DMRTA2, DPEP3, DSP, FAM161A, FLG, FLI1, FXN, FXYD5, GMIP, GNA14, GOLGA5, HTR1B, INCENP, IPMK, KIF24, KLF2, LIF, LRRC8C, LSM3, MAJIN, MAPK15, MBP, MCHR1, MEIOB, MET, METTL16, MLIP, MPP2, MTG2, MTHFR, MUC1, MUS81, NAF1, NEDD1, NOSIP, NQO1, NUP35, NUP98, P2RX5, PCYOX1, PIGZ, PNPLA3, PPM1B, PPP1R3B, PRKCB, PRKD1, PTGER2, REST, RHOJ, ROCK2, RPL32, SHANK2, SHH, SIRT1, SLC29A1, SNAP25, SPTBN4, SSBP2, STING1, SYNJ1, TBC1D9, TBX2, TEK, TLR9, TP53BP2, TRPM3, TXLNA, UCHL5, UNC13A, VAMP4, VPS35, WDR7, YEATS4, YIF1B

Column: NIHMS1554664-supplement-Sup_DataSet_6.xlsx-Go_Neuron_BD-Unnamed_46
Genes (102): ADORA1, AFDN, ALDH1A2, ANGPT4, APOC1, ASPSCR1, BDH2, BNIP2, C1QBP, CAMK2A, CAMSAP2, CDKN2A, CHEK1, CHST11, CPEB4, CRHBP, CTSG, CUL4A, DDX25, DRD4, DUSP1, EEF1A2, EPM2AIP1, FEN1, FEZF1, FGFR2, FHOD1, FOXE1, GALR3, GCH1, GPAT2, HMGA2, HOXA3, IGFBP3, INPP1, JAM3, KDR, KLF2, LRRC8D, LRRK1, LSM1, LYPLA1, MAP2K6, MAP3K4, MDM2, MTMR2, MUC1, NDUFS3, NEURL1, NF1, NFKB1, NHP2, NLRC5, NOD1, NOD2, NPEPPS, NPR3, NTF4, NUP107, OR5T1, PARK7, PBRM1, PCARE, PICK1, PKP4, PLK1, PLPP1, PTHLH, PTK2B, PTPRE, PURB, REST, RGS1, RPL7, SH3GLB1, SHLD3, SLC17A6, SLC32A1, SLIT2, SMARCAL1, SSH1, STX1B, SYT10, SYT11, SYTL3, TCF7L2, THOC7, TIAM1, TMEM38B, TNIP2, TOP6BL, TRIM67, TRIM72, TSHZ3, TUBA1A, UBR3, USP7, VPS11, VPS9D1, WNT5A, YWHAE, ZFP36

Column: NIHMS1554664-supplement-Sup_DataSet_6.xlsx-Go_Neuron_BD-Unnamed_47
Genes (98): ABAT, ACADM, ADGRB1, AFG3L2, AGT, AQP6, ARFGEF1, ARFRP1, ARHGAP15, ATF4, ATL2, ATN1, B3GAT3, BBS4, BNIP3, CA9, CCDC66, CCT6A, CDC42, CHGB, COPS3, CPSF2, CTC1, CYP2E1, DAB2, DCLK2, DDHD2, DLG4, DLL4, DSN1, EPO, ESYT3, FAM162A, FGG, GAB1, GBA2, GDNF, GHR, GNAI1, GNAI2, GSS, HSPD1, HTT, INPP5K, IRS2, ITGA1, JAG1, KCNK6, KIT, LAMA5, LDB1, LFNG, LRP1, MAPK1, MARCHF1, MYOD1, NCOA1, NDEL1, NEUROG3, NSG1, NSMCE2, OLA1, OXSR1, P2RX3, PDE4D, PPP1CC, PRPF19, PSME4, PTH, RAC1, RAD23B, RGS17, RPL28, RPL7A, RPS3, SAMD4B, SH3PXD2B, SHBG, SIRT4, SLC45A2, SMARCA4, SNAP23, SRMS, ST14, STX2, STX3, SYNDIG1, SYT4, TACC1, TEK, TERF1, TMED10, TNKS, TRIM55, TUBA1C, UNC93B1, WDR82, XBP1

Column: NIHMS1554664-supplement-Sup_DataSet_6.xlsx-Go_Neuron_BD-Unnamed_48
Genes (97): ABCC3, AP1B1, APOE, ARL1, ASIC2, ASS1, ATP5F1D, ATP6V1A, BAX, BHLHE41, BIRC2, BMP7, CAD, CALB1, CARD10, CLU, CMTM1, CX3CR1, EDC3, ENHO, EPHB3, EPHB6, ESR1, EVI5, FGA, FGF6, FIS1, GAS6, GPR65, GSPT1, HBZ, HMBOX1, HMOX1, HRH2, ICE2, ID2, IL1A, IL6, KCNA1, KDR, KRT19, LRRK2, LTO1, MAP4K4, MAS1, MCMDC2, MEP1B, MTHFD1L, NEK7, NHLRC1, NMD3, NR1H2, NSG2, NTRK2, OR56A4, ORMDL1, OSBPL3, OXSR1, OXT, PGAM2, PIF1, PIGT, PLK3, PLK4, PPP1R1C, PRPF40B, PRRT2, PTPRA, PURA, RACGAP1, RAMP2, RBM14, RBMS1, RGS11, RNF111, RPS27A, RPS3, SIRT2, SMAD2, SPARC, SPINT2, STAT3, STX1B, SYNJ1, SYT11, SYT6, TBC1D2, TBC1D30, TCHH, TIRAP, TNFRSF8, TRAPPC12, UHRF2, UNC13A, USH1G, WASF2, XKR8

Column: NIHMS1554664-supplement-Sup_DataSet_6.xlsx-Go_Neuron_BD-Unnamed_49
Genes (95): ACVR2A, ALOX15, ARHGEF2, ATG4C, BATF3, C1QL1, CBARP, CCL20, CCS, CEP170, CERKL, CHRM5, CIART, CIT, CNIH2, CREB3L1, DFFA, DIXDC1, DMTN, ECHDC1, EDF1, ENPP1, ERBIN, FGB, FGF14, FOXC2, FSTL3, FXR2, G6PC1, GK2, GNA11, GNAT1, GRIK5, HCN2, HMGB1, IL10, IL26, KATNB1, KL, KRT15, LMNB1, LRSAM1, MAGOHB, MEX3B, MTCL1, MTMR3, MYOD1, NLRX1, NSG1, OPRD1, OPRM1, POLR2D, PPARG, PPP1CC, PPP1R9B, PPP2R5E, PTH1R, PTK2B, RAB8A, RAMP2, RAP1GAP, RASL12, RBM22, RDH11, RGMB, RIPK3, RNPEPL1, ROCK1, ROCK2, RPS6KA2, RSPO4, SARDH, SLC2A9, SLC4A11, SPRR2G, SRSF5, STX11, SYDE2, SYT4, SYT9, TADA2B, TBX1, TDRKH, TELO2, TERF1, TEX12, TH, THPO, TNKS, TPM1, TPPP3, UPF2, VAMP4, XPC, ZEB2

Column: NIHMS1554664-supplement-Sup_DataSet_6.xlsx-Go_Neuron_BD-Unnamed_50
Genes (95): ACVR1C, ALDH3A2, APC, APOL3, ARHGEF1, ARTN, BBS4, CALM3, CHRM3, CNOT12, COPS7B, CPNE1, CRAT, DNM3, EIF4ENIF1, FANCM, FLT3LG, FOLR1, FOXE1, FTMT, GATA3, GCNT2, GNA11, GNAI2, GNGT2, HERC4, IK, IL1R2, ILF3, IRAG2, KIF2B, KNTC1, KRT84, KRT9, LIPG, LPIN3, LRP8, MAPKAPK3, MAU2, MMEL1, MORC3, MPL, MSH2, MSI2, MTOR, MYO3B, NDNF, NRP1, OPTN, OR13F1, P2RX7, PBX1, PGAM1, PLA2G12A, PLCD3, PLK2, PPARGC1A, PPP4R1, PRKAA1, PTK2, RAB11A, RAB26, RAD9B, RAMP1, REL, RGS14, RNF114, RRS1, RXFP2, SFPQ, SKI, SLC2A4, SLC5A1, SNAI1, SNAP29, SPTB, SSBP3, STARD13, STK4, SYT12, SYT4, SYTL2, TAOK1, TESK2, THBS1, TNFSF13B, TRIM28, TUSC2, TXN2, ULK1, VRK1, XRCC6, YIF1A, YKT6, ZNF385A

Column: NIHMS1554664-supplement-Sup_DataSet_6.xlsx-Go_Neuron_BD-Unnamed_51
Genes (94): ACVRL1, ADNP, APOE, APOL5, ATM, AZI2, BCL2, BMPR1A, CALM1, CCNB1, CD81, CDK4, CFL1, CHMP2A, CHRM3, CLTB, CNIH2, CPO, CRYAB, CSF3, CSNK1G2, CSNK2A2, DEDD2, DNMT3B, EBNA1BP2, EEF1A2, ETS1, EXOC5, FGF2, FGF9, FGFRL1, FOXH1, FOXO3, FOXP1, FTCDNL1, FXYD5, GLO1, GNAT3, GPER1, GTF2H2, HASPIN, HTR6, IFIH1, IL1R1, IMPACT, KRT20, KRT82, LPIN1, LRRFIP1, MAFB, MCAT, MEIOB, MMD2, MST1, MYBL1, MYLK3, MYO9B, NCAPD3, NCOA6, NLGN1, OBSL1, P2RX4, PCNT, PDE6C, PICK1, PPP1R12B, PPP1R3G, PPWD1, PRKACA, PTBP2, PTK2, QTRT1, RHD, RHOV, SCLT1, SCRIB, SEMA5A, SERPINF1, SETD2, SH3RF2, SLC5A4, SNRNP200, SNW1, SPTBN4, SREBF1, TAL1, TERB1, TGFB2, UBE3B, VAMP1, VAMP8, VIPR1, WNT1, ZFP36L1

Column: NIHMS1554664-supplement-Sup_DataSet_6.xlsx-Go_Neuron_BD-Unnamed_52
Genes (96): ACADVL, ACTR2, ADA2, ADGRB3, ANXA1, APOL2, ARMS2, BIRC7, BPGM, CACNA1I, CACUL1, CAPRIN2, CASP9, CCL22, CCT5, CD248, CDH13, CDH24, CDH5, CDK5RAP1, CENPF, CRISPLD2, DAGLA, DDA1, DHFR, DNAJC10, DNASE1L3, DNMT3A, ECE2, EPHA7, FANCA, FGF22, FRMD3, FUBP1, GART, GCG, GOT2, GZF1, HBEGF, HSPD1, IFI16, IL36R, INPPL1, KCNH4, LARP1, LCE3D, LDB1, LIN7A, MAP1LC3A, MICAL1, NANOS3, NEURL1, NOS1AP, P2RX7, PDGFB, POC5, POLR2K, PPP1R3E, PPP2R2B, PRKD1, PRKDC, PROX1, PTEN, RAB1B, RAB2A, RAB37, RAB3GAP1, RANBP1, RGS19, RHCE, RPS6KA2, RUSC1, RXFP2, SEC22A, SESN2, SETD2, SF3B6, SIRT1, SLC2A8, SMAD4, SPEG, SQSTM1, STX16, SYCP2L, SYT16, TBX1, TGFBR2, TNFAIP3, TOM1L2, TRIM28, TRIM58, TRIM9, VDAC1, WFIKKN1, XRCC6, ZPR1

Column: NIHMS1554664-supplement-Sup_DataSet_6.xlsx-Go_Neuron_BD-Unnamed_53
Genes (92): ABHD17A, ACVR1B, AGBL3, AKT1, AMHR2, ANKS1B, ANO6, ATP10D, ATP6V1G1, CACNA1A, CALR, CCL17, CDK10, CETN3, CIRBP, COLEC10, DHFR, DISC1, DNAJC3, DNER, EEF1A2, EGR1, EIF2B3, EOMES, FANCM, FBLN1, FGF1, FLVCR1, GBP3, GLUL, GNG12, HMGB2, IFNG, IL11, INS, IVL, KCNK10, KDR, KIF14, KIFC3, KRT2, LATS1, LIN28A, MARK2, MAX, MCOLN1, MED1, MED21, MTMR3, NEK7, NIFK, NPPA, NUP35, OPRD1, P2RX3, P2RX4, PARK7, PLD4, PPP1R15B, PRNP, RAB3D, RANBP3L, ROCK2, RPL28, RPL30, RPLP0, SCARB1, SCRIB, SF3B1, SFRP1, SFTPA1, SIX3, SLC22A4, SLC37A4, SLF1, SMC6, STAG1, STK24, STX2, TBC1D10A, TBC1D15, TBC1D20, TCF12, TH, TMEFF2, TOP1, TRIP13, TSC22D2, UBC, VTI1B, YTHDF2, ZC3H12A

Column: NIHMS1554664-supplement-Sup_DataSet_6.xlsx-Go_Neuron_BD-Unnamed_54
Genes (89): ABCB11, ACVRL1, ADAM33, AKAP9, ALPK1, ASIC2, ATP6V1G3, CALCA, CAMK2A, CAMK2D, CAPN10, CCN4, CDC25B, CDH11, CDK4, CHRND, CIBAR2, CITED2, CNOT7, COL18A1, DAZAP1, EP300, ERCC3, FBH1, FBXO4, FOXO3, GBP1, GMNN, H3C14, HIPK1, HMGB2, HSPBP1, IFT140, IGF1R, IL7, INF2, INS, IRF1, IVNS1ABP, KLF4, LDLR, LRRK2, MAPK3, MCFD2, MYB, NR1D1, NRP1, PANK2, PARD6A, PBXIP1, PDGFRB, PHLDB2, PLCE1, POLR2H, PPIP5K1, PRKAA1, RAB3A, RCAN1, RGS2, RGS4, RIMS4, RNF166, RPL8, RWDD3, SH3BP1, SH3GL3, SHTN1, SLC10A1, SLC22A5, SLC25A17, SLC26A4, SLC9B2, SLCO1B3, SP1, SPRR3, STK39, STX19, SUN1, SYT12, TFAP4, TLR3, TMEM175, TNK1, TTN, TUBB8B, TWSG1, ULK3, UNC13C, XRCC5

Column: NIHMS1554664-supplement-Sup_DataSet_6.xlsx-Go_Neuron_BD-Unnamed_55
Genes (89): AKT1, ANGPTL8, AP2A1, AQP1, ATP2A2, ATP5MC3, ATP8B3, AXIN1, BCAS2, BPIFB1, BRCA2, BUB1B, CALM3, CASP3, CD86, CDH13, CDK5, CERK, CGB2, CHRNA7, CITED2, CNR1, COL1A2, CRBN, DEPDC5, DHRS9, DNAJC5, EDNRB, EGR1, FGFBP1, GAS6, GPAT3, HACL2, HIF1A, HMGB2, HNRNPU, HSP90AB1, HTT, IFT54, INPP5D, IRF3, IST1, KATNB1, KIF15, KLF4, KMT2A, LARP4, LLGL2, MAGOHB, MAP3K13, MMP16, NEUROD4, NPFF, NUDT1, OSM, PAX5, PDPK1, PIK3R1, PMEL, POLR2H, PPP1R9B, PRKACA, PXDN, RNF138, SATB2, SAXO1, SCRIB, SKOR2, SKP2, SLC16A10, SLC26A3, SLC8A3, SPIRE2, SPRED2, SPRR2D, SPTBN2, STAT5A, STAT6, STK24, SYTL1, TCF12, TOP1, TOPBP1, TWIST1, UBR1, UNK, USP6, WDR59, WNT11

Column: NIHMS1554664-supplement-Sup_DataSet_6.xlsx-Go_Neuron_BD-Unnamed_56
Genes (88): ADAMTS3, ADCYAP1, AFF4, AKR1C1, AMFR, APOE, BAHD1, CCT8, CHP1, CNR1, COL5A1, CPEB1, CSK, CTNNB1, DCANP1, DES, DLC1, DNMT3A, DYNC1I1, EGFR, EIF2S1, EPHA1, ERBB2, ERCC6, EXOC3L4, FBN1, FDX1, FFAR2, FOXP2, GHRH, GNG7, GRIN2A, HCRTR2, HNRNPK, HRH3, KCNA1, LHB, LRRD1, LYN, MAPK3, MARK3, MGST2, MPP2, MTOR, MTTP, NKAIN4, NOM1, NPRL3, NSF, PDCD5, PDGFB, PDPK1, PIK3R1, POLG, POR, PPP1R35, PRCP, PRPF3, PTAFR, PTGIS, RFC4, RGS12, RHEB, RPL10L, RTN4, SCFD2, SGSM3, SHROOM1, SIRT1, SLC29A1, SMAD3, SNCB, STARD9, SYNE1, SYT14, SYT15, SYT5, TERB1, TERT, TMEM79, TRPM7, TSC1, UBQLN1, WNT1, WNT5A, YY1, ZFP36L1, ZFYVE21

Column: NIHMS1554664-supplement-Sup_DataSet_6.xlsx-Go_Neuron_BD-Unnamed_57
Genes (80): ABL1, ACD, ADCY3, ADCYAP1, AKR1C3, AKT1, APLP1, APOBEC3G, APOC1, ATP13A2, ATP6V1B2, BCAS3, BMP7, CASQ2, CCT3, CD14, CGB3, CHAC1, CPA2, CTNNB1, DMRTA2, DNAJA1, DNM1, ELL3, ENO1, EPB42, ERBIN, FEZF1, FTCD, GABRP, GNA13, GPER1, HAO1, HES1, HMGB1, IGFBP5, ITGB4, KLK5, LARP6, LHCGR, MAP2K5, MAP2K7, MCM7, MDM2, MOV10L1, NDEL1, NFATC4, NR1D1, NTSR1, OPRM1, P2RY1, PAK1, PCK1, PPARGC1A, PPP1R16A, PSPC1, PTBP2, PUM1, RANGAP1, RBSN, RNPS1, RSPH1, SCARF1, SCLT1, SEPTIN5, SFRP1, SHISA7, SIK1, SKIC8, SLC24A5, SNAPIN, SNTA1, SNX18, SYT3, SYVN1, TIFAB, TP53INP1, TRIP4, TUBB6, UVSSA

Column: NIHMS1554664-supplement-Sup_DataSet_6.xlsx-Go_Neuron_BD-Unnamed_58
Genes (81): ABL2, ACACB, ACOT8, ACTR5, ADAMTS13, AGO4, AKR1C3, AMH, ANKRD2, ANP32E, APOBEC3D, ARHGEF10L, ATG4D, ATP6V0D1, ATP6V0D2, AVP, AXIN1, BBOX1, BMERB1, BPGM, CASP7, CHRNA1, COL3A1, COPS2, CRHR1, CRYAB, DCST1, DGKQ, DLL4, DNAJB2, DNM1L, DOC2B, E2F8, EEF2, EIF4G1, FES, GDAP1, GTPBP4, HCN3, HIF3A, HOOK1, IL18, IRF3, KCNIP2, KDM5A, KL, KLK13, LRIF1, LYN, MKNK1, MSTN, MTOR, MYD88, MYO18A, OTOF, P2RY6, PARK7, PCNT, PMF1, PPP4R2, PTH, PTPRS, RANBP1, RELB, RELN, RHOC, RIN3, SETMAR, SLC6A2, SNAP47, SNPH, SOX9, SYF2, SYNM, TBC1D14, TBCD, TERT, THBS1, TMEM38B, TUBA1A, UNC5A

Column: NIHMS1554664-supplement-Sup_DataSet_6.xlsx-Go_Neuron_BD-Unnamed_59
Genes (80): ABCG1, ADAMTS1, ADAMTS9, ADRA1A, ARC, ARHGAP5, ASAP3, AXIN2, BAG4, BLCAP, CCNF, CCT2, COG2, CSK, DCAF4, DDB1, ECSCR, EIF4EBP2, EPB41L5, EPHA1, F3, FAM20C, FGF2, FGF4, FGF9, GAMT, GCDH, GOLGA4, HNRNPA2B1, HP1BP3, IL1B, IL33, JAG1, KASH5, KCNK16, KIF1A, KLF16, KRT80, LMTK2, MAPK1, MAPK7, MED30, MEX3A, MOK, MYO5A, N4BP1, NECTIN4, NR4A2, P2RX3, POGZ, PPT1, PRKD2, PTEN, PTGS2, PTK2B, RAB5A, RELA, RETN, RPS21, SEPTIN4, SERPINA1, SLC17A7, SLC32A1, SLC40A1, SNCA, SORT1, STAC3, STXBP3, SWSAP1, SYNCRIP, SYT2, TICAM1, TRAPPC9, TUBA1C, TUBA8, TYR, USF2, USP8, VPS4A, XRN1

Column: NIHMS1554664-supplement-Sup_DataSet_6.xlsx-Go_Neuron_BD-Unnamed_60
Genes (78): ACTG1, ACVRL1, ADCY7, AFDN, AGBL2, AKAP9, ARFGAP1, ARHGAP28, ASS1, ATXN1, BRAF, CEMIP, COMP, CTNNB1, CYP2A13, DGKZ, DHX36, DNAJC25-GNG10, EIF4A1, ENDOG, FGF23, FGFR1, GATAD2B, GCG, GNAT1, GNGT1, GPI, HOXB13, IGF1R, IL6R, IL6ST, INPP5B, KCNK6, KLF2, KRT1, LDLRAD4, LEPR, LONP2, LSM14A, METTL21C, MLH1, NDRG4, NTRK2, NUDT4, OXT, PATL1, PEMT, PIP5K1A, POC1A, POLR2G, PPM1F, PPP1R36, PTN, PTPN11, RAP1GAP, RBM25, RC3H1, RNF144B, RNF181, RPL38, SACK1E, SEC14L1, SESN3, SNAP25, SNCA, SNTB2, STK17B, STX6, SYCE2, SYNDIG1, TERF2IP, TGFB1, THAP1, TRIM3, TTBK1, TUBD1, VAMP2, VPS54

Column: NIHMS1554664-supplement-Sup_DataSet_6.xlsx-Go_Neuron_BD-Unnamed_61
Genes (77): ABHD2, ACER3, ADAMTS15, AKR1B10, AKT1, ARHGEF1, ATF4, AXIN1, BMF, CALR, CAMK2G, CC2D1A, CCNT2, CDCA5, COPS6, CRHBP, CTNNB1, CX3CR1, DEUP1, DFFB, DYNLT1, EBI3, EIF4E2, EPO, EVPL, FA2H, FGF14, GCC2, GGT7, GMIP, GNAI2, HCN2, HMOX1, HPN, IL2RA, IL4R, IP6K1, ITGB1BP1, KCNA1, KDR, KIF3A, KRT5, LBP, LONRF2, LYN, MGAT4D, MTCL2, NBN, NPY, NRDE2, NUP153, OSCP1, PDPK1, PIGC, PLCL1, PPP1R14D, PSMD6, PTN, RAD23A, RASD1, RFWD3, SDCBP, SETD2, SHANK3, SPTBN4, STX4, STXBP5L, SYT11, TBL2, TGFBR2, THRSP, TOPBP1, WASF2, WDPCP, ZEB2, ZFPM1, ZNF804A

Column: NIHMS1554664-supplement-Sup_DataSet_6.xlsx-Go_Neuron_BD-Unnamed_62
Genes (76): ABHD17C, ACSL1, ADAM15, AGBL2, AKR1C4, AKT1, ANPEP, ANXA2, ATP6V0A4, BBS7, CCL25, CDH13, COG3, CPLX2, DOCK5, ELFN2, EPHA4, EXOSC10, FLVCR1, FOS, FOXO1, GCH1, GNRH1, GPS1, GSC, GSK3B, HPGD, INS, IREB2, KCNQ4, KIF15, KLC2, KLHL24, KRT14, KRT24, MAPK8, MLYCD, MYOD1, NAA38, NES, NPRL3, OGDH, OPRM1, P2RX6, PCBP3, PDGFB, PDGFRA, PHLDB2, PLCB1, PLK1, PPP1R9A, RAB5C, RAMP3, RGS1, RGS14, RNF34, ROBO1, RP1, SMPDL3B, SPAG6, SYT17, SYT4, TAOK2, TBL2, TEK, TGFB1, TGFBR1, TIGAR, TM6SF2, TNFSF13B, UHRF2, USP33, WBP4, YEATS4, YWHAH, ZBTB20

Column: NIHMS1554664-supplement-Sup_DataSet_6.xlsx-Go_Neuron_BD-Unnamed_63
Genes (75): ACTN2, ADAM2, ADCYAP1R1, AGPAT5, AJUBA, APEX1, APOH, APOL1, AS3MT, ATF4, ATP1B2, ATP6V1G3, ATP9B, BCL2L1, BHLHE40, CEP295, CLEC11A, COL1A1, CPLANE2, DCP2, DECR1, DPEP2, DRG1, EGF, EMX2, EPHA2, EPRS1, ETS1, EVI2B, FGF9, FKBP6, GALR2, GCK, GRM6, HNRNPA2B1, HSF1, IMPACT, ITGA4, KLB, KNTC1, MC3R, MIS12, MMACHC, NACC2, NEURL1, NMT1, NPPC, NPY5R, NTRK2, NUMB, PARK7, PCOLCE, PPP1R14A, PTPRJ, RAB11FIP2, RND2, RNF40, RPL32, SH3RF3, SLC8A2, SMAD1, SPRR1B, SPTAN1, SYBU, TJAP1, TNFSF11, TRAF3, TRIM8, TSC2, UBA7, UBB, UCN2, ULK2, VMA12, WNT4

Column: NIHMS1554664-supplement-Sup_DataSet_6.xlsx-Go_Neuron_BD-Unnamed_64
Genes (75): ADAM29, ANXA1, APOA2, APPL1, ATP5PD, BPNT2, CACNA1I, CCDC68, CCL22, CD36, CDH2, CHRNA4, CIDEA, CLASP2, CPEB2, DMGDH, DMXL2, DNAJA3, DPM2, DRD2, ECM2, EFTUD2, EGLN3, EPHA5, ERCC2, FGF21, FGFR1, GABRG2, HAT1, HOXA9, HSPA8, IAPP, INPP5J, ITGA2, KCNT1, KIF24, MAP3K4, NCAPD3, NFASC, NLRP1, NPLOC4, OSBPL6, PELI3, PIK3R1, PKD2, PLK2, POLD4, PRICKLE1, PRKAR1A, PTEN, PTGER2, PURA, RAB30, RCAN2, RFTN1, RPS23, RTN4, SIGLEC15, SLC34A1, SMAD2, SMU1, SOX5, SPRR1A, STMN1, SUFU, SYCE1, SYT6, SYT8, TAOK2, TBX3, TENM4, THY1, TNKS, TRAPPC2B, UGT1A8

Column: NIHMS1554664-supplement-Sup_DataSet_6.xlsx-Go_Neuron_BD-Unnamed_65
Genes (74): ACBD5, ACVR1B, ADAM9, ADCYAP1R1, AKT2, ASIC2, ATOH1, ATP1A4, ATR, BHMT2, BLOC1S6, BMP6, BOK, CCL17, CD80, CDH8, CDK5RAP3, CHTF8, CPNE3, CRHBP, CST3, DAGLA, DBN1, DDX39A, DLC1, DOC2A, EID2, EPCAM, EPHB1, EPO, ERCC4, FABP1, FAM20A, GNB1, HAMP, IHO1, ISG20, KAT6B, KCNK10, KRT8, LIPE, MCRS1, MOB4, MTMR9, NCK1, NOTCH1, OPRL1, P2RX3, PLCD1, PLK1, PLXNB1, PML, POLR3C, PPM1B, PPP1R3B, RAB34, RC3H1, RGS17, SHTN1, SKIL, SORL1, SPTBN5, SRC, SRD5A1, TBC1D17, TEP1, TERT, TRAF6, TRAIP, TRIM5, TUBB3, TWIST1, UGT1A7, VAV3

Column: NIHMS1554664-supplement-Sup_DataSet_6.xlsx-Go_Neuron_BD-Unnamed_66
Genes (71): ABHD6, ADAM18, ADCYAP1R1, ADIPOR1, ANKRD17, ANXA1, APPL1, CCL7, CEP83, CHMP1A, CNOT6L, CRTC1, CTC1, CYP2A6, DCHS1, DDX19A, DET1, ECH1, EGFR, FDFT1, FOLR1, FZD3, GNG12, GPN3, HDAC5, HMGB1, HORMAD2, HRH1, IL36RN, IL6, IL7, ITGAV, JUN, KCNA6, KRT78, L3MBTL3, LRP1, MAP1LC3A, MAST2, MMD, NAMPT, NPBWR2, ORC3, P2RX4, PEMT, PIK3CA, POLR2L, PPARG, PPP1R14B, PSME1, RAB1A, RASAL3, RBPMS2, RPS26, SHARPIN, SLC1A4, SMG1, SP3, STING1, TEK, TFAP2A, THY1, TRPC4AP, TTC8, UBE2O, VEGFC, VTI1A, WDR83, XRN1, YWHAE, ZFYVE27

Column: NIHMS1554664-supplement-Sup_DataSet_6.xlsx-Go_Neuron_BD-Unnamed_67
Genes (69): ACOD1, ADAM17, ADAMTS7, AKT2, ARHGDIB, ARIH2, ATF7IP, ATP6V0D1, ATP7B, AURKB, BMP4, CACYBP, CALB1, CBL, CCL8, CCN3, CDH12, CGB2, CHRNA4, CHRNB3, CREB3L1, CSNK1D, DCUN1D4, DNM2, DUSP3, EIF2AK1, EMX1, FABP7, FGF20, GNAI2, GPS2, GREM1, GSTT2B, HAP1, KIT, KRT86, MOXD1, MTTP, NBAS, NHERF1, PAK2, PLCG2, POFUT3, POLR2A, POLR3C, PRDM5, PRIM1, PRKAA1, PTN, PURA, RAMP3, RNF212, RPL10A, S1PR4, SERPINF2, SNRPB, SRRM1, STAR, STX11, SYDE1, TBC1D2, THOP1, TOB1, TOGARAM1, TOP3A, TSC1, UBXN2A, USO1, VTI1A

Column: NIHMS1554664-supplement-Sup_DataSet_6.xlsx-Go_Neuron_BD-Unnamed_68
Genes (72): ABCD2, ABHD13, AEBP2, AKT1, AMBRA1, ANKRD27, ATP5F1A, ATXN2, AURKB, CALM1, CCNB1, CEP135, CHRNA6, CIITA, CNTNAP2, CRH, DCT, DYRK1A, DYSF, EIF4A3, EREG, ETFB, FBXW7, FOXL2, GNAI1, GSTM1, HAUS3, HOXA1, IFT57, IGFBPL1, IL13, ISG15, KIFC3, KRT75, LHB, LRP1, MAPK15, MAPK3, MEN1, NALCN, NLK, NPM2, PARK7, PPP1R9A, PPP2R2D, PRKAR1A, RAB5B, RAPGEF3, RBPJ, RCE1, SCN7A, SERPINA12, SFTPD, SKOR1, SLC17A7, SMAD3, SMARCA2, SNRPB2, SYDE2, TANK, TMEM14B, TOP1, TRAF2, UBE2N, UCHL1, UCP1, USP7, VPS11, VTN, WHAMM, WNT2, ZBTB7B

Column: NIHMS1554664-supplement-Sup_DataSet_6.xlsx-Go_Neuron_BD-Unnamed_69
Genes (71): ADM2, AFP, AIFM3, ANKLE2, ASCL1, ATP13A2, AURKA, BCAS3, BNIP3, C14orf39, CCAR2, CCL21, CCL24, CCND1, CD180, CGB3, CHEK2, CLCN7, CYP27B1, DDX23, DISC1, F10, FGFBP1, FOXO1, GNB3, GSTM5, INPP5B, KCNIP3, KRT6C, LIPC, MAPK15, MAPK8, MMP14, MPL, NOP10, NRP1, NUP93, NUS1, P2RX3, PF4V1, PIK3R2, PIN1, PLPPR2, PPA2, PTAFR, PTPRN2, RAB17, RABAC1, RALY, RDH8, RIMS1, RNASEL, RPL11, RPL13A, RPS29, SERPINF2, SHC1, SIX3, STX5, STX6, TCEA1, THBS3, THRB, TRAIP, TREX1, TRIM33, UBQLN1, WDR45B, XRCC6, YBEY, ZPR1

Column: NIHMS1554664-supplement-Sup_DataSet_6.xlsx-Go_Neuron_BD-Unnamed_70
Genes (69): ADIPOR1, AKAP13, AMH, ANGPT1, ASIC2, ATP2A2, C5, CALCA, CALM3, CCND1, CCR7, CEP63, CNN3, COMMD9, COP1, COPS8, CSNK1D, DGKI, DMTN, EGF, EIF4E, EIF4ENIF1, FGFBP2, GCDH, GNAZ, GSTM3, HILPDA, HSF1, HSP90AA1, ITFG2, JDP2, KRT4, LDLR, LRP2, MAPKAPK5, MAU2, MIS18A, MOGAT2, MYO9B, NUMA1, PAPPA, PCBP2, PDGFD, PELI2, PGR, PIEZO1, PIGK, PPIA, PPP1R27, PPP3CA, PTPN22, PTPRS, RAB35, RIPK2, RPL41, RRS1, RTN4, SERPINI1, SH2B2, SIPA1L3, SMURF1, SNRPN, SOD3, SRP9, SYTL3, TGFBRAP1, TH, UBE2G2, WNT10B

Column: NIHMS1554664-supplement-Sup_DataSet_6.xlsx-Go_Neuron_BD-Unnamed_71
Genes (67): ADAP1, ADCYAP1, ADORA2A, AKR1C2, APOA5, APOE, AQP8, ASCL1, ATP8B1, CAMKK2, CBL, CGA, CIDEC, COL5A2, DHX36, DLG4, DYM, ERC1, FABP6, GPATCH3, HIP1, KIF24, KRT74, LMLN, LTBP4, MDM2, MOB4, MYLK3, NKD2, NPR2, OGN, PIGM, PIK3R2, PLXNB1, POU3F2, PPIG, PPP1R2, PRKCA, PRKCD, PTBP2, RAB23, RANBP1, RCC1, RCVRN, RETN, RPS28, RRP1B, RSAD2, S1PR1, SDCBP, SFRP1, SLC15A3, SNCA, SRC, STXBP4, SUMO3, SYNGR4, SYNJ1, SYTL2, TAOK1, TEP1, TUT7, UBOX5, VDR, WNT4, ZFHX3, ZNF830

Column: NIHMS1554664-supplement-Sup_DataSet_6.xlsx-Go_Neuron_BD-Unnamed_72
Genes (66): AAR2, APOB, AQP9, ARG1, ASIC1, ASTL, ATP6V0D1, BCL2L13, CADM3, CCNK, CDKN1B, CELF1, EGLN1, FABP4, FBXL22, FGF18, FGG, FLOT2, GDF15, GOLPH3L, GPI, H1-0, HBS1L, HMGN1, HSF1, HTT, IFT20, IFT54, IPO7, IRF8, KRT72, LARP1, LYPLAL1, MAP4K1, MCHR1, MDK, MRTFB, NEK10, NFE2L1, P2RY6, PIK3CG, PLK2, PML, PUM1, RAB3A, RELN, SH3PXD2B, SHC1, SHH, SLC1A4, SLC39A5, SMARCAD1, SMG5, SOD1, SRF, SS18L1, STX3, THBS1, TNFRSF11A, TNFSF8, TOR3A, TRIM28, TRPV4, TSC1, USO1, XPO1

Column: NIHMS1554664-supplement-Sup_DataSet_6.xlsx-Go_Neuron_BD-Unnamed_73
Genes (67): ADCYAP1, ADORA1, AKT1, ALDH1L2, ATP6V1G1, ATP8B2, CDK5, CDKN1B, CHRNB2, CHUK, CNN3, DAP, DENND1A, EBI3, EIF4E, FBXO32, GALR3, GK5, GRIK5, H2AX, HIP1R, HIPK1, HMGB1, IRAK3, ITGAV, KIF24, KRT83, LIN28A, MAST2, MET, MYD88, NMU, NOS3, NSMF, PAX5, PINX1, PPM1E, PPP1R26, PRMT8, PRRT2, PYURF, RFC5, RHBG, RLN2, RND1, RNF217, RORC, SERPINA12, SKOR2, SLC11A2, SLC27A5, SNRPA1, TBC1D10A, TGFB1, TGFB1I1, TNPO1, TOPORS, TRIM23, TRPA1, UBA52, UBQLN1, USP7, VAMP1, WASL, XCL1, XPNPEP3, YY1AP1

Column: NIHMS1554664-supplement-Sup_DataSet_6.xlsx-Go_Neuron_BD-Unnamed_74
Genes (65): ADAM32, ADCY4, AGFG2, AP1S1, ATG12, ATP1B1, ATP5F1B, CAV3, CHI3L1, CHRM3, COL2A1, CPEB4, CYP3A5, DAG1, DENND1A, DIS3, DMRTA2, DUOX1, ERCC6, FGF21, GNAT1, HAVCR2, HUS1B, JCAD, KRT19, LGALS3, LPL, MAP3K20, MAPK10, MAPK14, MRTFA, MYC, NACC2, NCALD, NME8, ODAD3, PBRM1, POU3F3, PPARG, PRKAA2, PRKAB1, PTH1R, REST, RLN1, SH3BP1, SMOC2, SPINT1, STXBP4, SUMO2, SURF4, SYT16, TEN1, TGFB1, TLK2, TNN, TP53, TRAF6, TREX1, TSC1, UCN, VAMP5, WNK2, WWP2, XCL2, ZFP36L2

Column: NIHMS1554664-supplement-Sup_DataSet_6.xlsx-Go_Neuron_BD-Unnamed_75
Genes (65): ACVRL1, ADCY1, AKAP12, AMOTL1, APBA1, APOB, BANK1, BAX, BSN, CALM1, CARD18, CCDC85C, CCKAR, CCNC, CCND1, CD36, CDKN2A, CLEC11A, CPEB2, CPLX1, CTDNEP1, CTNNBL1, CXCL12, DEPDC5, DSTYK, DUOXA1, EIF2S1, EVI5L, FBXO5, GNAI2, GOLGA7, H2AZ1, HACE1, HCN3, ISY1, JUN, KCNA1, KCNN4, KL, KRT15, MELK, MET, NARF, NDEL1, NKX6-2, NPRL2, PHOSPHO1, PLEKHA7, PRKAG2, PRKCB, RPS27A, SFI1, SMURF1, SPG7, SPN, SYCP2, TACSTD2, TBC1D13, TCP1, TLR9, TNN, TRPM7, USP6NL, VAX1, VEGFA

Column: NIHMS1554664-supplement-Sup_DataSet_6.xlsx-Go_Neuron_BD-Unnamed_76
Genes (63): ADAMTS2, AKR1B1, ARHGAP21, ARRDC3, ATG16L1, ATP1A1, CCN6, CDKN1B, CLU, CNTNAP2, DAB2, DNAJC27, DPP3, DRD2, DUOXA2, DVL1, EIF4G1, ERN1, FGF21, FGF8, GJB2, GPRC5B, GREM1, GTF2H5, HIKESHI, HMGA2, HSCB, HYLS1, IGF1R, KCNA7, KRT38, LARP1, LILRA4, MAP3K1, MAP3K7, MAPK14, MBD1, MBD2, MGARP, NDEL1, NF2, NOD1, PARP1, PDGFRA, PGAP2, PIP5K1B, PLAAT3, PPP1R14C, PRSS12, PTK2, PTK2B, RAMP2, SLC1A2, SLC41A1, SNCA, SPRED1, SRRM1, STX8, SYCP1, SYTL1, TOPORS, UBE2J1, WDR82

Column: NIHMS1554664-supplement-Sup_DataSet_6.xlsx-Go_Neuron_BD-Unnamed_77
Genes (60): ARAP1, CACNG7, CEP290, CNGA3, CRK, DDIT4, DGKQ, DKK1, DUOX2, DZIP3, EFNA1, ELANE, EZH2, FGF8, FOXO1, GMCL1, GPER1, HNRNPK, IGF2, IPO11, ITPKC, KIF20A, KLB, KRT13, LEP, MAPK8IP1, MTOR, MYO3A, NFE2L2, NGF, PCSK6, PDGFB, PHACTR4, PIGF, PITPNM1, PRG3, PTK2B, RAD50, RAMP1, RBM17, RND3, RNF212B, SCRG1, SEMA5A, SH3RF2, SIK2, SLC17A7, SLC38A1, SLC6A4, SMAD3, ST18, SYT14, TANK, TBC1D12, TBL1XR1, TMED10, TRPC4, TRPC6, VEGFC, VTI1A

Column: NIHMS1554664-supplement-Sup_DataSet_6.xlsx-Go_Neuron_BD-Unnamed_78
Genes (59): AHR, ALDH1A1, ANKRD1, ATG10, AURKA, CACNG7, CAV3, CDK9, CEP43, COX6A1, CSF3, CTNNB1, DAB2IP, DIXDC1, DNM1L, ELAPOR1, EVL, GIT1, HAMP, HBEGF, HES5, HPCA, ITGA2, KIN, KLHL40, KRT9, LMBRD1, MALSU1, MAPK8IP1, METAP2, MMRN2, MOS, MTMR2, MTMR4, NSMF, NTRK3, NUMB, P2RX4, PDGFRB, POU4F2, PPME1, PRPF38A, PTGDR, RAB5C, RAD21L1, RAP1A, ROBO1, SCN1A, SMC5, SNAPIN, SOD1, SRPK1, SSTR4, SYT9, TAB1, TMBIM6, TRAPPC8, TRIM59, TYMS

Column: NIHMS1554664-supplement-Sup_DataSet_6.xlsx-Go_Neuron_BD-Unnamed_79
Genes (57): AHCTF1, ALOX12, APOBR, AVPR1A, CDC7, CETP, CHAC2, CHRM3, CIT, DOCK9, ENHO, FAM20C, FOXO1, FURIN, GATAD2A, GRIK2, HHEX, HPCA, IRAK4, JUP, KCNN1, KDM2B, KRT20, MAP3K11, NAMPT, NEURL4, NMT2, NMU, NPEPPS, PDCD10, PI4K2A, PMF1-BGLAP, PTK2, RHOU, RNF166, RRAGC, RUNDC3A, S100A10, SETX, SGSM3, SLCO1B1, SNAP47, SPRY2, SYNCRIP, THBS4, TLR4, TMEM108, TRIM16, TSC1, TSNARE1, TULP1, TXN, UBC, UBXN2B, UGT3A2, WNT3, ZNF804A

Column: NIHMS1554664-supplement-Sup_DataSet_6.xlsx-Go_Neuron_BD-Unnamed_80
Genes (55): C5AR2, CACNA1B, CC2D1B, CCAR2, CCL7, CDH5, CLCN3, CNPY3, CXXC1, DGAT1, DOCK3, FGF1, FOXC2, GAB1, GALR1, GOLGA3, GUCA1B, HHEX, HNRNPA1, HPN, HR, KCNC2, KLF4, KRT27, LIMS1, LPAR1, LRP1, MAST3, MEI4, MFN2, MT3, MTOR, NAT8, NCF4, PEAK1, PLEKHA1, PPP2R2A, PRKAR2A, PRKCA, PRKCE, PTN, RELA, RGS9, RHAG, RPS2, RXFP2, SIK2, SLC2A1, STAT3, STX5, SYT12, SYT2, TP53, TXN, ZDHHC7

Column: NIHMS1554664-supplement-Sup_DataSet_6.xlsx-Go_Neuron_BD-Unnamed_81
Genes (56): ANXA1, BACH1, CCL2, CCL21, CDH2, CLASP2, CNTN2, DAG1, DPYSL3, ECT2, ELFN1, ENC1, ERBB2, GATA2, GNAT1, GNAT2, GPAT2, GRIK4, HMGCR, ILK, INSR, IRF4, KPTN, KRT2, MC4R, MKNK2, MPPE1, MTOR, NIBAN2, NNT, NUP205, OSBPL10, P2RX3, PMAIP1, PPARGC1A, PPP3CB, PREX1, PTGER4, PTPN2, RANGAP1, RPH3A, RRAGC, SCN1B, SLC26A3, SRSF1, STAT3, STAU1, SULT2B1, TBC1D9, TBCK, TGM2, TNK1, TRIM63, UBQLN4, WNT2, WNT7A

Column: NIHMS1554664-supplement-Sup_DataSet_6.xlsx-Go_Neuron_BD-Unnamed_82
Genes (54): ACVR2B, AGMO, AHSA1, AKT1, ALDH1L1, ARFGEF2, ARHGEF15, ATP6V0E1, ATP6V0E2, CACNA1C, CCL24, CCL8, CDH4, CEND1, CLK2, DERL1, DLD, EPHB1, ETS2, FGF23, GBP3, GOLGA7B, GRB14, GRIK5, GRM6, IGFBP4, INO80E, KIF16B, KLC1, KNG1, LIPM, MAPK1, MTNR1A, MTNR1B, NKD2, NRXN2, P2RY6, PPIF, PRKD1, PRR14, PTEN, PYHIN1, RIPK1, SLC22A7, SPTLC1, SQSTM1, ST3GAL4, STX19, STX3, TBC1D19, THBS1, TRA2B, YWHAZ, ZNF540

Column: NIHMS1554664-supplement-Sup_DataSet_6.xlsx-Go_Neuron_BD-Unnamed_83
Genes (51): ADCY5, AKAP9, ALKBH5, ANK3, ANXA1, ARRB1, BAG5, BCL11A, BHMT, BIRC5, BTG2, BUD31, CCDC88A, CCL1, CDH5, CIB1, COL6A1, CPT1A, ESCO2, EXOC3, FGF12, FGF5, GBP1, GK2, GLDN, GORASP1, GRK3, HRG, HRH2, JUP, MORC3, NCS1, NECTIN1, NPR1, PRNP, PRPF4, PRRT2, RAPGEF2, RELA, RHOD, RIN3, RNF180, RPS27A, RPS6KA4, RPS6KB1, STAU1, SYT8, TGFB2, TLR2, ULK1, ZDHHC5
